Source: Rummagene, which extracts columns of genes from supplementary tables. Genes are given as human symbols even where the study used another organism, and not in the table's order.

Genes (5): POLR2I, POLR2K, POLR2M, POLR2L, POLR2J
Column: 41467_2025_61257_MOESM1_ESM.pdf-5-Unnamed_6

Paper: PMC12228764
